Gene lists read by software from the paper's tables and supplementary files (Rummagene). Names were converted to human gene symbols, whatever the organism studied; row order is not kept.

Genes (11): EXT1, TSC1, NF2, STK11, CASR, MLH1, MEN1, SMAD4, RB1, DMD, NF1
Column: 439_2025_Article_2743.nxml-Table_1-Gene_s

Genes (16): PMS2, EXT1, TSC2, NF2, MLH1, SMAD4, NF1, DMD, TSC1, RB1, EXT2, CASR, MSH2, STK11, MSH6, MEN1
Column: 439_2025_2743_MOESM3_ESM.xlsx-cvm_manuscript_variant_table_vu-Gene

Genes (17): EXT1, MSH6, CASR, NF2, PMS2, STK11, TSC1, MEN1, SMAD4, MSH2, EXT2, EPCAM, TSC2, DMD, NF1, RB1, MLH1
Column: 439_2025_2743_MOESM4_ESM.xlsx-cvm_manuscript_variant_table_la-Gene

Paper: PMC12170740
